Paper: PMC5480855
Gene lists read by software from the paper's tables and supplementary files (Rummagene). Names were converted to human gene symbols, whatever the organism studied; row order is not kept.

Column: pgen.1006825.s021.xlsx-Sheet1-HUMAN_GENE
Caption: **S8 Table**  Overview of representation of PGC and AMPK regulated genes in peroxisomal gene clusters.PGC and AMPK- highlight genes represented in the top 1000 co-regulated genes from the AMPK pathway and PGC pathway showing those which are common between mouse liver and Drosophila.(XLSX)  Click here for additional data file
Genes (81): CYFIP1 NDUFA8 RALGAPB CYC1 NANOS3 RALGAPA2 ABI1 CGN PDE4C COX7A1 NDUFB5 C2CD5 ANKRD27 SPTAN1 NDRG3 PML NDUFA2 TAOK1 CYCS PHKA2 FIBP SDHA COX6A2 ATP5PO SUN2 KIF1C LZTS3 UQCR10 ZDHHC5 TSC1 TJP2 NDUFS2 DSP NDUFC1 TSC2 NCKAP1 OSBPL9 MFF PLEKHG3 UQCRC1 PHLDB2 NDUFS5 NHSL3 FCHO2 NDUFA5 SLC4A4 NDUFA7 ACACA COBLL1 ATP5MG CLTC NOS3 NDUFB6 STX17 NDUFA13 PHKB COX7B TUBGCP3 WDR48 SNTB1 WNK1 SDHB DMD ABLIM1 COX7C CEP170B COX5B IKBKE MTSS1 MAP1S VAPB PEAK1 GAB2 ATP5PF NDUFS3 AMPD3 ERBIN AGAP3 OSBPL11 MAST2 NDUFB3
